Paper: PMC10722731 (part 2 of 2)
Gene lists read by software from the paper's tables and supplementary files (Rummagene). Names were converted to human gene symbols, whatever the organism studied; row order is not kept.

Column: 12974_2023_2979_MOESM5_ESM.xlsx-Table_S4-Unnamed_1
Genes (1732): AADAC AASS ABCA1 ABCA13 ABCA6 ABCA7 ABCB6 ABCC5 ABCC9 ABCG2 ABHD4 ABL2 ABTB2 ACADL ACADSB ACKR2 ACOX2 ACSL6 ACSM3 ACSS1 ACTA1 ACTB ACTBL2 ACTG2 ACTN1 ACVR1B ADA ADAM12 ADAM19 ADAM23 ADAM8 ADAM9 ADAMTS14 ADAMTS15 ADAMTS5 ADAMTS6 ADAMTS7 ADAMTSL3 ADAMTSL4 ADAMTSL5 ADARB1 ADARB2 ADCY1 ADGRA2 ADGRB1 ADGRE2 ADGRE5 ADGRG6 ADGRV1 ADH1C ADH7 ADM ADORA1 ADRA1B AFAP1L2 AFP AGAP2 AIF1L AJAP1 AKAP19 AKAP7 ALDH1A1 ALDH1A3 ALDH1B1 ALDH3A1 ALDH3A2 ALDOB ALDOC ALOX5 ALOX5AP AMER1 AMIGO2 AMZ1 ANGPTL2 ANGPTL4 ANKRD1 ANLN ANTXR1 ANTXR2 ANXA3 ANXA6 AP3B2 APBA1 APBB2 APCDD1 APELA APLP1 APOD APOE APOL2 APOL6 AQP3 AQP4 AR ARHGAP19 ARHGAP20 ARHGAP31 ARHGEF19 ARHGEF6 ARK2C ARL14 ARL15 ARL4A ARL4C ARRDC2 ARSA ARSB AS3MT ASB9 ASCL2 ASCL3 ASPM ATAD5 ATP10A ATP12A ATP13A5 ATP1B3 ATP6V0A4 ATP6V1B1 ATP7B ATP8A1 ATP8B4 AUTS2 AVIL AXL B3GALNT1 B3GNT7 B4GALNT1 BACH2 BAG1 BATF2 BCAM BCAR3 BCL11B BCL2A1 BCL2L1 BCL2L15 BEAN1 BEND5 BEST1 BEST2 BHLHE41 BICC1 BIRC3 BIRC5 BLMH BLVRB BMP1 BMP2 BMP3 BMP7 BOC BORA BPGM BRINP1 BSN BST1 BST2 BTG1 BUB1 BUB1B C14orf132 C14orf93 C15orf62 C16orf54 C1QTNF1 C1orf74 C2CD4B C2CD5 C2orf72 C3 C3AR1 C4orf54 C9orf152 CA11 CACNA2D1 CACNG4 CADM1 CALD1 CALHM5 CALU CAMK2N1 CAMK4 CAMKK1 CAP1 CAPN13 CAPN8 CARD10 CARD9 CATSPERB CAV1 CAVIN1 CAVIN2 CBFA2T3 CBLB CBX7 CCBE1 CCDC107 CCDC184 CCDC3 CCDC68 CCDC71L CCDC8 CCDC81 CCDC9B CCL20 CCL28 CCN1 CCN2 CCN4 CCNA2 CCNB1IP1 CCNB2 CCNJL CD109 CD151 CD200R1L CD274 CD276 CD36 CD3G CD6 CD70 CD86 CDA CDC25C CDC42EP2 CDC42EP3 CDC42EP5 CDC45 CDCA2 CDCA5 CDCA7 CDCA7L CDH10 CDH11 CDH19 CDH2 CDH22 CDH3 CDH6 CDH8 CDIN1 CDK1 CDKL5 CDKN1A CDKN2A CDKN2B CDKN2C CDKN3 CDR2 CDR2L CDYL2 CEBPA CELSR3 CENPA CENPF CENPP CEP68 CEP78 CFB CFH CFI CFL1 CFTR CHDH CHGB CHI3L2 CHN1 CHPF CHRNA1 CHRNB1 CHST1 CHST11 CHST15 CHST2 CIDEB CISH CKMT1A CLCNKB CLDN1 CLDN10 CLDN11 CLDN22 CLDN9 CLIC4 CLIC5 CLMP CLSTN2 CLYBL CMPK2 CMTM3 CNN1 CNN2 CNR1 CNTN3 CNTNAP2 COL12A1 COL13A1 COL1A1 COL21A1 COL22A1 COL3A1 COL4A1 COL4A2 COL5A1 COL5A2 COL6A2 COL6A3 COL8A1 COL8A2 COL9A2 COLEC10 COLGALT1 COQ8A CORO2B COTL1 COX6B2 COXFA4L3 CPD CPEB1 CPPED1 CPS1 CPXM2 CREB5 CRISPLD1 CRYAB CRYM CSDC2 CSF1 CSGALNACT2 CSMD1 CSPG4 CSRP1 CSRP2 CST6 CTAGE8 CTDSPL CTHRC1 CTPS1 CTSB CTSE CTSH CTSL CTSZ CUX2 CXCL10 CXCL11 CXCL5 CXCL9 CYBA CYFIP2 CYGB CYP24A1 CYP26B1 CYP2J2 CYP2S1 CYP2U1 CYP2W1 CYP4F12 CYP4F3 CYTH3 CYYR1 DAB1 DAB2 DACH1 DACT1 DACT2 DAPK3 DAPL1 DBN1 DBP DCBLD1 DCBLD2 DCHS2 DDIT4L DDX60 DDX60L DECR2 DEF6 DEGS1 DEK DENND10 DEPDC1 DEPP1 DEPTOR DGKI DGLUCY DHRS3 DIAPH3 DIP2C DIPK1A DISP3 DIXDC1 DKK1 DKK3 DLC1 DLGAP5 DLK2 DMRT2 DMRT3 DMTN DNAH5 DNAJB9 DNAJC6 DNER DNM1 DOCK3 DOCK8 DOP1B DPH6 DPP10 DRAM1 DRAXIN DSG2 DTL DTNA DUSP10 DUSP3 DUSP4 DUSP8 DYSF E2F8 EBF3 EBPL ECSIT EDN1 EDNRA EEF1A1 EEF1D EEF1G EEF2 EFNA1 EFNA5 EFS EGFL6 EGR1 EHD2 EHD3 EHD4 EIF3E EIF3F EIF3L EIF4B EIF4E3 EIF5A2 ELAPOR1 ELAVL2 ELF5 ELFN2 EMILIN2 EML5 EMP2 EMP3 ENC1 ENPEP ENPP1 ENPP3 ENTPD7 EPAS1 EPB41L2 EPGN EPHA3 EPHB3 EPHB6 EPHX1 EPOP EPPIN EPSTI1 EREG ERFE ERLN ERMN ERRFI1 ERV3-1 ESCO2 ESPN ESYT1 ETV5 EVA1A EVI2B EVPLL EXT2 F5 FABP12 FADS3 FAIM2 FAM107A FAM111B FAM117A FAM117B FAM171A1 FAM171B FAM20C FAM222A FAM89A FANCE FAP FAT1 FBL FBLIM1 FBLN5 FBN1 FBN2 FBXO27 FBXO32 FBXO41 FBXW10B FGD6 FGF1 FGF11 FGF2 FGF5 FGFR3 FHDC1 FHL1 FHL2 FHOD3 FIBCD1 FILIP1L FKBP10 FKBP11 FLNA FLNB FLNC FLRT3 FMNL3 FN1 FNDC3B FNDC4 FOXA3 FOXC1 FOXG1 FOXI1 FOXL2 FOXL2NB FOXM1 FOXN3 FOXN4 FOXQ1 FOXRED2 FPR1 FRAT1 FRAT2 FREM2 FRMD3 FRMD5 FRRS1L FSTL1 FSTL3 FSTL4 FTH1 FXYD5 FXYD6 FYB1 FZD7 GAD1 GADD45A GADD45G GAL3ST2 GALM GALNT10 GALNT14 GALNT6 GALNT8 GAS1 GAS6 GATA3 GATM GBP1 GBP2 GBP4 GCNT4 GDF15 GFI1 GFOD1 GFPT2 GGT1 GGT7 GHR GINS1 GINS2 GJA5 GJB1 GJC2 GKAP1 GLDN GLI2 GLIPR1 GLP2R GLS GLS2 GLT8D2 GMNC GNAL GNB4 GNG2 GOLGA8H GPA33 GPC3 GPC6 GPCPD1 GPR146 GPR155 GPR176 GPR27 GPRC5A GPRIN1 GPSM1 GPX2 GREB1 GREB1L GRIK4 GRIN3B GRK3 GRN GSDMB GSDME GSTA4 GTF2IRD1 GTSE1 H1-1 H1-3 H1-5 H2AC11 H2AC12 H2AC13 H2AC14 H2AC16 H2AC17 H2AC20 H2AC21 H2AC8 H2BC10 H2BC11 H2BC13 H2BC14 H2BC15 H2BC17 H2BC18 H2BC3 H2BC6 H2BC7 H2BC8 H2BC9 H3C1 H3C10 H3C11 H3C12 H3C13 H3C3 H3C4 H3C7 H4C1 H4C13 H4C2 H4C3 H4C4 H4C6 H4C8 H4C9 HACD1 HAPLN3 HAS2 HAUS4 HCN2 HDAC9 HDX HEG1 HELLS HELZ2 HEPACAM2 HERC5 HEY1 HEY2 HEYL HIC1 HIC2 HIF1A HIP1 HJURP HKDC1 HLA-DOB HLA-DRB1 HLF HMGA2 HMGN3 HMMR HNMT HNRNPA1 HNRNPA1L3 HOMER3 HPS5 HR HRK HS3ST2 HS3ST6 HSD17B13 HSH2D HSPA2 HSPB3 HSPG2 HTR1D HTR1F HTR3B HTR7 HTRA1 HUNK HYAL1 HYLS1 ICAM1 ICOS ID2 ID4 IDO1 IER3 IFFO2 IFIT1 IFIT2 IFIT3 IFIT5 IFITM10 IFITM3 IGF1 IGF2BP1 IGFBP3 IGFBP5 IGFBP6 IGFBP7 IGFL2 IGFL3 IGSF9 IKBIP IL15 IL1R1 IL31RA IL32 IL33 IL34 IL6 IMPA2 IMPDH2 INA INF2 INHBA INPP4B INSR IQANK1 IRAK3 IRF1 IRF2BPL ISG15 ISL1 ISLR2 ISM2 ITGA1 ITGA11 ITGA2 ITGA3 ITGA4 ITGA5 ITGAV ITGB1 ITGB3 ITGB4 ITGB5 ITGB6 ITGBL1 ITIH5 ITPRIPL1 IVD JAM3 KANK2 KANK4 KATNAL1 KCNB1 KCNC3 KCND3 KCNG1 KCNJ1 KCNJ10 KCNJ11 KCNJ15 KCNK5 KCNMA1 KCNMB4 KCNN4 KCNT2 KCTD12 KCTD15 KCTD4 KCTD6 KDELR3 KDR KIAA0040 KIAA1549L KIAA1671 KIF11 KIF12 KIF14 KIF15 KIF18B KIF20A KIF26B KIF2C KIF3C KIFC1 KIFC3 KIT KLF6 KLF7 KLHDC7B KLHL4 KLHL5 KLK6 KLK7 KLRD1 KLRG2 KNL1 KREMEN1 KRT23 KRT40 KRT7 KRT76 KRT79 KRT81 KRTAP2-3 KSR1 L1CAM L2HGDH LACTB2 LAMA1 LAMA3 LAMA4 LAMB1 LAPTM4B LARGE2 LASP1 LGALS1 LGALS9B LGI3 LHB LHFPL1 LHFPL2 LHFPL6 LHX6 LIF LIMA1 LIMD2 LIME1 LIMS2 LIPG LMNB1 LMO1 LMO4 LMOD1 LOC102724428 LONRF2 LOXL2 LOXL4 LPAR3 LPAR5 LPAR6 LPCAT1 LPCAT2 LPXN LRIG1 LRP2 LRP3 LRP4 LRRC3 LRRC32 LRRN1 LSAMP LTB4R LTB4R2 LTBP1 LTBP2 LTBP4 LTF LUZP1 LYG2 LYPD6 LYPD6B LYRM7 LZTR1 MAB21L2 MAB21L4 MACC1 MAFB MAGEH1 MAGEL2 MAMDC2 MAML3 MAN1A1 MAN2A1 MAOB MAP1B MAP1LC3A MAP2K6 MAP3K1 MAP3K7CL MAP3K9 MAP4K4 MAP7D1 MAPK11 MAPK12 MAPK13 MAPK8IP2 MAPRE2 MARCHF4 MARCKS MARCKSL1 MARVELD1 MATN2 MATN3 MBLAC2 MBNL3 MBOAT7 MCAM MCM2 MCM6 MCM7 MCOLN3 MDK MDM4 MED28 MEIS3 MELTF MET METTL24 MEX3B MFAP4 MFAP5 MFGE8 MFSD1 MGAM MGAM2 MGAT4A MICAL1 MICAL2 MILR1 MIS18A MLLT11 MMD MME MMP1 MMP12 MMP14 MMP15 MMP16 MMP2 MMP24 MMP28 MMP7 MMP8 MN1 MOB3C MOXD1 MPP4 MPP7 MPV17L MRAP2 MRAS MRTFB MSC MSI1 MSLN MSMB MSN MSRB3 MSX2 MT1X MT2A MTARC1 MTNR1A MUC1 MUC19 MUC2 MUC20 MUC3A MXRA5 MXRA8 MYADM MYCL MYH13 MYH15 MYH9 MYL12A MYL6B MYL7 MYL9 MYLK MYO1B MYO1C MYO3B MYO5C MYOCD N4BP2L1 NAB1 NAB2 NABP1 NACA NACAD NALCN NALF2 NANOS1 NAP1L3 NAPEPLD NAV1 NBPF3 NCAM1 NCAM2 NCAPH NCF2 NCR3LG1 NDC80 NDN NDRG4 NDST1 NEB NECTIN3 NEDD4 NEDD9 NEFL NEFM NEK2 NES NETO2 NEURL3 NEXMIF NEXN NGF NHLH2 NHS NHSL2 NICOL1 NID1 NID2 NKAIN4 NKX3-1 NLN NMNAT3 NMUR1 NNMT NOB1 NOCT NOP53 NOS2 NOSTRIN NOX1 NPC1 NPR2 NPSR1 NPTX2 NPTXR NPW NR1H3 NR2F1 NR4A3 NR5A2 NRG1 NRIP1 NRN1 NRP1 NRXN3 NSD2 NT5DC3 NT5E NTF3 NTM NTN4 NTS NUDT10 NUDT21 NUF2 NUPR1 NUSAP1 NXN NXPE3 OAS2 OASL ODAPH OLFM1 OLFM2 OLFML3 OLR1 OPCML OR1F1 OR2I1 OSBPL7 OSGIN1 OSMR OSR2 OSTM1 OTULINL OTX2 P2RY1 P3H1 P4HA2 PAAF1 PABPC1 PACSIN3 PAK3 PALLD PALM2AKAP2 PAMR1 PANK1 PAPPA PARP14 PARP15 PARVB PAX5 PBX1 PCDH9 PCLAF PCP4L1 PCSK1N PDCD1LG2 PDCD4 PDE5A PDGFB PDIK1L PDLIM3 PDLIM7 PDZD2 PDZK1IP1 PDZRN3 PECAM1 PER3 PFKP PGBD5 PGM2L1 PHACTR3 PHF19 PHGDH PHLDA1 PHLDB1 PHYHD1 PHYHIP PHYHIPL PI4K2A PIEZO1 PIK3C2G PIK3CG PIMREG PIR PITPNM3 PKDCC PKIB PKN1 PLA2G4F PLAT PLAUR PLBD2 PLCE1 PLEKHA5 PLEKHF1 PLEKHG2 PLEKHG4 PLEKHG4B PLEKHH3 PLIN4 PLK1 PLK2 PLK3 PLK4 PLLP PLOD2 PLOD3 PLPP3 PLPP4 PLTP PLXDC2 PLXNA3 PLXND1 PMEPA1 PML PNLIPRP3 PNPLA1 PODNL1 POGLUT3 POLA2 POLQ POLR1D POMZP3 POPDC1 POPDC3 POU2AF3 POU2F2 POU2F3 PPARGC1B PPBP PPP1R12B PPP1R13B PPP1R16B PPP1R18 PPP1R1B PPP1R3E PRDM11 PRDM8 PRDX6 PRELID2 PREP PRH2 PRICKLE1 PRIM1 PRKAR2B PRKCQ PRKG1 PRODH PRR16 PRR36 PRRG1 PRRG4 PRSS22 PRUNE2 PSAP PSG3 PSG5 PSIP1 PSME4 PSRC1 PSTPIP2 PTCHD4 PTGFR PTGS2 PTHLH PTMS PTN PTP4A1 PTPRB PTPRE PTPRH PTPRJ PTPRK PTPRQ PTTG1 PTTG1IP PVR PXDN PYGB QARS1 RAB11FIP1 RAB11FIP5 RAB15 RAB32 RAB3D RAB6B RAB8B RAC2 RACK1 RAI14 RAPGEFL1 RARRES1 RASD2 RASGRF2 RASGRP1 RASL11B RASSF4 RASSF5 RBPMS RCAN2 RECK RERG RERGL RFC3 RGMA RGS10 RGS20 RGS6 RGS7BP RHOJ RIGI RIMS1 RIMS2 RIPOR1 RIPPLY2 RNASE1 RNASEH2B RND1 RND3 RNF150 RNF19A RNF213 RNF227 RORC ROS1 RP2 RPE65 RPL10 RPL10A RPL11 RPL13 RPL13A RPL14 RPL15 RPL17 RPL18 RPL19 RPL21 RPL22 RPL23 RPL23A RPL24 RPL26 RPL27A RPL28 RPL29 RPL3 RPL30 RPL31 RPL32 RPL34 RPL35A RPL36A RPL37 RPL37A RPL4 RPL5 RPL6 RPL7 RPL7A RPLP0 RPS10 RPS11 RPS12 RPS13 RPS14 RPS15 RPS15A RPS16 RPS17 RPS18 RPS2 RPS20 RPS23 RPS24 RPS25 RPS26 RPS27 RPS29 RPS3 RPS3A RPS5 RPS6 RPS6KA5 RPS7 RPS8 RPS9 RPSA RRAS RRBP1 RRM2 RSAD2 RTKN2 RTL5 RUNX2 RYR1 S1PR1 S1PR2 S1PR3 S1PR5 SAA1 SAA2 SAA2-SAA4 SACK1E SACS SALL2 SAMD13 SAMD4A SAMD9L SAPCD2 SCG3 SCIN SCN3B SCNN1B SCUBE2 SCUBE3 SDC3 SDCBP SDK1 SDK2 SEC23A SELENBP1 SELENOP SELL SEMA3B SEMA3C SEMA3D SEMA3E SEMA4A SEMA5A SEMA5B SEMA6A SEMA6D SEMA7A SERPINA3 SERPINB3 SERPINB4 SERPINE1 SERPINF1 SERPINH1 SERTAD4 SEZ6L2 SFRP2 SGIP1 SGPP1 SGSM1 SGTB SH2B3 SH2D5 SH3BP4 SH3PXD2A SH3TC2 SH3YL1 SHB SHC2 SHC3 SHC4 SHF SHISA4 SHISAL1 SHMT1 SHOC1 SHROOM3 SIRPA SIX2 SKA3 SKAP2 SKIDA1 SKIL SLC12A4 SLC12A8 SLC13A2 SLC16A1 SLC16A12 SLC16A3 SLC16A7 SLC1A4 SLC20A1 SLC22A15 SLC23A1 SLC23A2 SLC25A29 SLC25A43 SLC25A5 SLC26A2 SLC28A3 SLC29A2 SLC29A3 SLC2A6 SLC30A4 SLC30A7 SLC31A2 SLC35C1 SLC35F3 SLC35G2 SLC38A4 SLC39A14 SLC40A1 SLC41A2 SLC47A1 SLC4A3 SLC5A5 SLC6A20 SLC75A1 SLC7A2 SLC9A3 SLC9A9 SLC9B2 SLCO2A1 SLCO4C1 SLFN5 SMOC2 SMTN SNAI2 SNAP91 SNCA SNN SNPH SNX31 SOBP SOCS7 SORBS2 SOSTDC1 SOX2 SOX21 SOX4 SOX6 SOX9 SP110 SP140 SP6 SPAG17 SPAG5 SPARC SPC25 SPDEF SPECC1 SPEG SPHK1 SPOCD1 SPOCK1 SPOCK2 SPRED3 SPTBN1 SRD5A3 SREBF1 SRGN SRPX SSPN SSR3 ST3GAL2 ST6GAL2 ST8SIA1 STAC STAT4 STEAP4 STK10 STK17A STK32A STK38L STRA6 STRIP2 STS SUGCT SULT1B1 SULT1E1 SUSD4 SVEP1 SVOPL SYCP2 SYDE1 SYNGR1 SYNPO TACC3 TAGAP TAGLN TANC2 TAP1 TAS1R3 TBC1D1 TBC1D16 TBC1D2 TBX19 TBX6 TCEA3 TCF19 TCF4 TECRL TEF TENM2 TENM3 TES TESK2 TFAP4 TFPI TFPI2 TFRC TG TGFB1I1 TGFB2 TGFB3 TGFBI TGFBR2 TGM2 THBS1 THEMIS2 THRB THSD1 THSD4 TIAM2 TIGAR TIMP2 TLL2 TLN1 TLR2 TLR4 TMC7 TMCC2 TMCC3 TMCO6 TMEM106A TMEM132B TMEM140 TMEM150C TMEM151A TMEM156 TMEM176A TMEM178A TMEM178B TMEM181 TMEM184B TMEM190 TMEM200A TMEM213 TMEM217 TMEM37 TMEM45A TMEM71 TMEM92 TMT1A TNC TNF TNFAIP2 TNFAIP3 TNFAIP6 TNFRSF10B TNFRSF10C TNFRSF10D TNFRSF11A TNFRSF11B TNFRSF12A TNFSF13 TNFSF13B TNFSF14 TNFSF15 TNS1 TNS2 TNS4 TOP2A TOR1B TOX2 TP53I3 TP63 TPD52 TPM1 TPM2 TPM4 TPST1 TPT1 TPX2 TRA TRABD2B TRAF5 TRAK2 TRAM1 TRERF1 TRHDE TRIM16 TRIM22 TRIM47 TRIM7 TRIO TRPC1 TRPV6 TSHZ2 TSLP TSPAN10 TSPAN7 TTC39C TTK TUBB TUBB3 TUBB6 TXNDC16 TXNIP UBASH3B UBD UBE2C UBE2H UCHL1 UCN3 UGT2A1 UGT2A2 UGT2B17 UGT8 ULBP1 ULBP2 UNC5B UNC5C UNC80 USB1 UST VANGL2 VAT1 VAV1 VAV2 VAV3 VCAM1 VCAN VCL VGLL1 VGLL3 VIM VMO1 VOPP1 VSIR VSNL1 VSTM2L WASHC2C WDR76 WFDC2 WIPF1 WNK4 WNT10A WNT3A WNT4 WNT5B WNT7A WSCD2 XYLT1 YWHAG YWHAH ZBP1 ZBTB44 ZBTB7C ZDHHC14 ZEB1 ZFP92 ZMAT3 ZNF124 ZNF138 ZNF219 ZNF248 ZNF296 ZNF30 ZNF365 ZNF367 ZNF469 ZNF471 ZNF488 ZNF578 ZNF586 ZNF589 ZNF618 ZNF681 ZNFX1 ZSCAN31 ZSWIM5 ZYX

Column: 12974_2023_2979_MOESM5_ESM.xlsx-Table_S6-Unnamed_1
Genes (18): BRD2 BRD4 EFNA1 EFNA2 EFNA3 EFNA4 EFNA5 EOMES GATA6 IL17A NPM1 NR3C1 SF1 SMAD3 TGFB1 TNF YAP1 ZEB1

Column: 12974_2023_2979_MOESM5_ESM.xlsx-Table_S9-Unnamed_1
Genes (17): BTK CAB39L CTSG IFNA2 IFNG IFNL4 IL1RN MYC NONO NPM1 PRL RNASEH2B STAG2 STAT1 TLR7 TREX1 USP8

Column: 12974_2023_2979_MOESM5_ESM.xlsx-Table_S10-Unnamed_1
Genes (17): BTK CAB39L DDX5 FOXC1 IFNA2 IFNG IFNL4 IL1RN MYC NONO PRL RNASEH2B STAG2 TLR7 TLR9 TREX1 USP8

Column: 12974_2023_2979_MOESM5_ESM.xlsx-Table_S12-Unnamed_1
Genes (19): BRD4 CKAP2L CTNNB1 CTSG FOXM1 GLIS1 IFNG NEUROG1 NONO NPM1 RNASEH2B SMAD3 STAG2 STAT1 TGFB1 TNF TP63 TREX1 ZEB1
